Paper: PMC12392630
Gene lists read by software from the paper's tables and supplementary files (Rummagene). Names were converted to human gene symbols, whatever the organism studied; row order is not kept.

Column: Table1.xlsx-Table_S5-Unnamed_4
Genes (713): MRPL45, ERCC6L, NUCKS1, GPD1L, FCHSD1, GNL3, MRPS28, CDCA7, WFDC3, GCN1, TIGD3, CD7, CPZ, H3C4, PCDHA1, CENPI, MMS19, FAM89A, FAM135B, LRRC15, MTRR, EMP3, XKR4, SALL4, MTFR2, PCDHA4, NMUR1, ESPL1, LEMD1, KRT80, PM20D2, AGBL3, EPHA1, ZNF367, BFSP1, CFAP20, TOMM34, EIF4EBP1, H2BC17, CAPN9, SAXO6, GINS1, SNRPC, MTHFD2, PRR7, DIAPH3, MAPRE1, FXYD5, TPSD1, DEMA1, DEFB1, KLHL23, SERPINA12, PACC1, SUMO4, MTRF1, HEPACAM2, NAT9, SYP, ZDHHC12, KCNQ5, MYCBPAP, GDF7, MAPK15, MALSU1, CSRP1, IL17RD, SLC25A32, RERG, WDR35, PRMT1, GUCY1A1, DCTPP1, PDPN, FOXL3, SMOX, PCDHB11, CFAP418, CCT6A, TMEM97, EIF2S3B, TSPAN18, OR1K1, METTL1, SPATA32, PIP4P1, SLC6A19, ICA1L, SPATA3, WDR19, CKS2, IL12A, DNAJC6, NRXN1, MARCHF7, SNAPIN, SCNN1B, NAA25, CGREF1, CXCL12, ARL5B, MAP6, STRADB, LDLRAD3, C1orf52, CLDN2, PCDHA3, TTC36, SPINDOC, PDE1C, STC1, MTERF3, H2AC8, PCDHA2, MCM3, RCC1, RPS21, COMMD3, CEACAM21, FASTKD3, RYR1, RAB27A, KIF11, IL12RB2, PTRH1, CPNE7, HP, MPP2, RRM1, TUBG2, VAT1L, CHAF1B, PURG, RIBC2, TMEM123, CCNO, RGS6, LOC128966694, QTGAL, PRRT1, PTCD3, CDCA8, WRAP73, NOS1, OSGEP, C19orf73, PCDHA12, SRSF6, BUB1, GRPEL2, PCDHA6, RAB42, CHRNA7, CREB3L2, RGS16, JAKMIP1, DRAM1, TRIQK, GFRA2, VPS35, NACA, CHTF18, EEF1AKMT3, UBE2C, STX7, FAT2, MX2, TENT5D, SMIM36, CIST1, APLNR, PCGF6, HPD, FZD4, LRRC58, KLC3, LOC124905682, SEMA4F, OTOP2, HMGA1, LIN7C, CALY, IL20RB, ACKR2, CDC25C, PCDHA11, ULBP3, ATP5MF, HERC6, NUFIP1, NT5C3B, CDCA3, CCNE2, RPH3A, CYSLTR1, P3H2, LOC124905743, EPOP, DPP10, TIFAB, SYT15, ARCN1, SERPINF1, TIMM9, ANGPT2, ANKRD13B, AQP12A, NEK8, ABHD14A-ACY1, MAP9, PTCHD1, SSBP1, TBCEL-TECTA, DNM3, ANKS1B, SMIM14, CPXM2, ABI2, KLHL10, WDR62, KIF14, TRHDE, GRIK3, TMEM81, IFITM3, EXO1, SOX8, TRB, LRRC4B, MCM2, GNG7, TMEM218, PLAC8, PKMYT1, CDT1, TLCD4, GBP1, NPRL3, CNTNAP5, GAREM2, NUDT2, ADGRB3, GPAT3, KLHL34, SLBP, MSX1, ERV3-1, HHIP, RAPGEF4, RPL4, SMARCAD1, TROAP, C8orf34, GASK1A, C1QA, COL12A1, KCNA6, RADIL, SLC5A9, IQGAP3, IZUMO4, DCLK1, NUDT13, ZNF695, SELP, LIMK1, NEMP1, LIN7B, NRN1, NEUROD1, ZG16, FJX1, EIF3E, PDK1, PCDHA10, LEPROTL1, TACSTD2, UBA2, RUNDC3B, PLXDC1, RNASEH2A, DDX11, VWA2, ALYREF, CIMIP2C, CBY1, ABHD14A, PDIA6, ESM1, ZNF391, TENT2, FIGN, VWC2, APEX1, CDH3, IPO5, MST1, HUS1, LSAMP, CHCHD7, PRMT3, SLC25A42, NEK2, NRM, SLC16A4, RNF212, YEATS4, RFC2, CLDN11, EDNRA, H2AC25, THAP9, WASF1, TRIM37, PPT2, FAM133B, EIF4E3, CCDC181, DCUN1D1, UBE2S, NCAM1, SARDH, GSTCD, CBX2, PIK3CD, CYP27B1, ZWILCH, GOLT1A, CHGA, ABCB11, DSCAML1, S100P, CTNND2, KNSTRN, CDC25A, PCDHB15, E2F8, PAK1IP1, ARMC6, GGCT, ANKRD2, CFD, EIF1AD, GALNT16, BZW1, GGCX, POT1, PLAAT3, CENPE, CD276, DUSP14, KCNJ15, BRINP3, PRSS22, NDST3, LOXL1, TMEM243, GPR84, PTPN11, PAK6, FAM162A, FAIM, IFI6, CADPS, FAM163A, CEP19, IMMT, SLC7A7, ZNF185, TTC16, ANKRD55, EPHX4, PHOSPHO1, SBK1, H2BC18, SRM, HOXD1, CLDN9, TGFBI, SEMA3E, CAPS, IL17REL, UST, MCCC2, ASCL2, AHCY, DDN, NRG2, TBCEL, HEY2, CPXM1, UTP25, TRIB3, CGAS, KIF18A, TCAF2, KCNK12, MADCAM1, ATP6V1C2, SLC2A4, RPL28, CTSV, SOX10, CD99, ZNF512, PCDHB14, SDCBP2, VPS37C, PSPH, OGDHL, RTN4RL2, SCLY, ABCB5, ZNF536, FCGR1A, MPP4, UCN, IGSF5, PTPRR, CRCP, LCTL, GLIPR2, H2BC26, SPAG8, MUC6, C11orf86, COL5A2, DLX4, TFAP4, NCAPH, PDRG1, GK, CSTF2, H2AC17, MATCAP2, PYY, AQP8, PDZRN4, FAM161A, ZCCHC24, LGR6, LOC124900418, HILPDA, EFCAB10, PCTP, ZNF670, TMEM167A, RGS9, CFAP157, AGR3, ADAM9, POU6F2, NDUFS5, TMEM216, DTD2, PCDHA5, E2F1, LOC124903713, CDC20, PCLAF, SWI5, LOC107986768, KIAA1586, MDH1B, PHTF1, SLAIN1, TMEM132A, HPGDS, S100PBP, SPPL2A, TSPO, STX12, ASB1, TOMM20L, SNORC, E2F7, NLN, IDO1, ELOF1, IFT38, TTLL4, APTX, ASXL3, MRPS30, CA7, RBM20, AURKA, AOC3, RACGAP1, OXA1L, CYP4Z1, DBNDD1, IPO4, WWTR1, PCDHA7, FTSJ1, NDUFV2, NUF2, MCOLN1, UBXN8, CENPH, ZNF750, FHIP2A, NPIPB6, CCDC86, SIX4, FOXRED2, CDHR4, PEX10, MCUB, DBH, PSMD11, MEX3A, A2M, CPA3, C1QC, SERPINB9, MOCS2, ISY1, NT5DC4, AIRIM, PHYH, CDKN2D, FASTKD2, MYO3A, RPL10L, H2AC11, ZNF419, CIT, H2BC6, LY6E, CEMIP, CEP55, SCD, SLC26A3, NUDT1, POLQ, SHC3, PRPS2, BBS2, MCM10, USH1G, KCNJ6, FXR1, PLAA, SNAI3, PUM3, NOVA1, NOL4, LOC124906039, DCANP1, PCDHA9, AP3M2, MPV17, CA1, COMT, PROX2, NPIPA1, HIKESHI, DSN1, HCAR2, NOTCH3, SNX1, SCARA5, RBM22, PCDHA8, LOC128092250, PGAP1, MRAP, ST7, LSS, MTFP1, TMEM255A, PARPBP, HM13, LBR, TOP2A, SLC6A18, SLC16A10, DECR2, PYCR1, SPDYE21, TRIM23, PLAU, EXOSC1, ORC5, ASAP3, DPM2, DHRS7, HINT2, BUB1B-PAK6, ZFYVE21, WNT2, KIF22, SCT, NIP7, TIMP1, CCDC138, UBE2L6, TMIGD1, PCDHB9, ACTRT3, CTNNBIP1, CNGA3, DNAJA1, DCHS2, AP1S3, CEBPZOS, CHGB, PTTG1, SPAG17, SORCS1, GARS1, RAE1, CHEK1, RNF17, DSCAM, GPR4, GLP2R, VWDE, SKA2, EFNA5, SLC43A1, PRKG2, ZNF551, SCIN, ANKRD30B, VKORC1, PCDHA13, RFXANK, CD37, RIOK1, LOC124904789, MAT2A, ASPA, INHBB, GPRASP2, MFAP2, BEST4, UBE2F, INHBA, NIPAL4, NPIPA9, KCNMB2, ZBTB33, ACRV1, PCDHAC2, SYVN1, UNG, ISCA1, SP5, GATD1, IQCM, CCDC92B, SLC38A4, LOC124905677, CWH43, FANCI, CNPY4, FANCL, DNAH10, LOC124906621, IL9R, SSB, USB1, KCNB2, MAP3K20, H2BC11, TPX2, KLHL27, PLG, DCAF13, HSF2, EVA1A, TRIM54, ZWINT, MRPL17, GPX1, SHISA9, ASF1B, RAB40A, WASF2, LOC124900467, METAP1, BTF3L4, COL1A1, CNTN4, LY9, DEPDC1, TENM2, DAPL1, GABRA5, HAP1, POLH, NTAQ1, BAG2, INKA1, BRD3OS, WDR3, CCL15, KIF3A, NBPF8, TPRKB, PCDHAC1, NKAP, ASDURF, HCAR3, BANF1, SLC2A8, MDFI, LRRC20, OAZ3, TMEM220

Column: Table1.xlsx-Table_S6-Table_S6_The_effect_of_RNA_methylation_on_gene_expression_for_each_gene
Genes (376): KCNB2, LDLRAD3, MUC3A, EXOC6B, ZNF684, PRRT3, LGALS9B, HSPBP1, PDSS2, HM13, MROH6, GPSM3, ABCB5, RNF6, KLHDC1, OSBPL3, ZNF285, ZNF536, KIF26B, H2BC12, SEMA3D, HPGDS, TBCC, CNN3, FLNA, LOC124902461, WNK4, NAT9, OAS2, TRAPPC3, SCARA5, BMP3, HP, ANGPTL2, ACKR3, ZNF750, SCN9A, TSR1, IGF2R, FBXL5, ASPH, PCDHAC1, RNF150, TTI1, YARS2, GALNT3, IRF7, EIF4EBP1, SLC11A1, TENM2, GABARAPL1, TTLL4, ADM, CNGA3, TPSD1, CPXM1, SMG9, MIEF2, SLC46A1, CIPC, DNAJC15, LRRC4B, FAM163A, MYL9, FZD5, CDCA8, COL11A1, TMEM232, SLC4A4, PTPRE, STAT1, CKAP2L, NPRL3, LOC124906654, ENPP4, CPXM2, SEMA3E, KRI1, GRSF1, NR6A1, CCR4, SYP, MRPL17, MX1, BAG2, RYK, ABCB11, STEAP1, EFNA5, KIAA1549, POFUT2, NDRG2, BZW1, RERG, FRMD5, NKAP, MYO3A, SYNM, PLCL1, LEO1, SNORC, BLCAP, CCNE1, AKR1E2, ST3GAL2, CHD7, GLIPR2, TDRD10, NBR1, GRHL1, RGPD4, VCPIP1, C1orf216, GGTLC2, USP7, P2RX1, BBC3, ACKR2, FBXW8, GGT7, KIF24, REC8, WWTR1, DNTTIP1, ATF6, COL4A2, BIVM, ACTA2, COQ5, DPF3, WDTC1, NBEA, RASAL2, IL20RA, GID8, DFFB, RGS9, UNG, C16orf86, TNPO3, PUF60, OSBPL10, MED29, ZNG1A, SHANK2, DYNLT2, GPRASP2, NRXN1, AGBL3, IQANK1, MPP2, ARL5B, FNBP4, PRRG1, PROM2, MAPK15, ANKRD33B, RPIA, SCARF1, CD276, PHF20, RMC1, ZNF417, OBSCN, ITGB1, CBX6, GAS1, TTLL6, GCN1, COL3A1, DPM2, CLCN7, LRRC28, FOXF2, CNTN4, NGFR, CACNA1A, MAP1A, GATC, TOP1MT, ANAPC4, STIP1, CLDN15, FZD4, PDK4, EIF3I, ACTN1, CSF1R, AP4S1, MRPS30, MX2, UBE2G2, ZNF256, BRINP3, MCM10, ZNF852, CHCHD3, APOL6, HHIPL1, MRM1, ERCC2, DNMT3B, ASPA, MRPL2, SPAG1, FOXP2, LAS1L, NECTIN2, FBLN2, ASXL3, MAP3K9, ZNF692, CDK10, MTA3, EIF4E3, LMOD1, FNIP2, ZNF76, DDX10, STAU1, GASK1A, CDH13, CHGA, ZNF304, ZNF793, TMEM238, RNF11, MEN1, TMPRSS6, TBCB, PRKG1, VPS45, SLC25A44, CPNE8, HEY2, C1QTNF7, GDF7, USP45, TXLNB, MMP11, ZNF740, KCNJ8, INHBA, TBC1D31, LAMA2, RIN1, WDR62, WNT3, C8orf44-SGK3, CR1, SACK1D, SPP1, GCHFR, ZMIZ2, CLDN5, CD53, ATP10D, COL4A5, KCNG1, LYN, KCNMB3, STK36, VCL, DSN1, ARHGAP39, RUMY1, MRPL4, SAXO6, TLCD1, ZNF570, PTPN3, CNTNAP1, CYP4V2, HNRNPA2B1, ARHGEF17, MAK, GLP2R, PURG, XKR4, E2F1, IL6R, COL8A2, CREG1, ANKS1B, MCAM, TYRO3, ZFP64, SLC60A2, SYNC, STT3B, SCMH1, TNS3, SUMO3, NYNRIN, OTOP2, CTSC, ZBTB44, TBC1D3, PIDD1, DYNC2H1, PTPN21, MTMR2, LRRN1, HOXD4, CFAP263, CA7, ZNF865, CYB561, ANKAR, PLPPR2, FUBP3, EMB, CROT, CCDC102A, LBX2, CGAS, EME1, GUCY1A1, PACC1, ASAP3, ADAMTS4, EFCC1, CABLES2, MCM3AP, ZNF566, PRKCB, ZNF532, PDK1, PHKA2, CERS4, BANF1, RADIL, CPNE1, MIPOL1, PTCHD1, CIT, WIPI2, ATP2B4, ARL6IP5, CTDSPL, PDZRN4, GARS1, ACOX2, NIP7, MROH8, LOC124906039, AOC3, MTHFD1L, PALLD, AVEN, NRG2, SVIL, RGS6, PTGDR, LGI4, GLOD4, SERPINB9, RPP38, DHCR7, CFAP298, CDK8, KPNB1, SOX10, CRCP, SMG5, SORCS1, JMJD1C, VIM, ANAPC7, ZNF121, ZNF415, ZNF514, NPRL2, PAIP1, COL10A1, COMMD7

Column: Table1.xlsx-Table_S7-Table_S7_Genes_with_high_correlation_between_m6A_Methylation_and_gene_expression
Genes (25): GLP2R, ASPA, ASXL3, PURG, FAM163A, GPRASP2, AGBL3, CNGA3, TMPRSS6, ZNF285, ABCB5, CBX6, SORCS1, SLC11A1, VPS45, RERG, TDRD10, GCHFR, MPP2, KCNB2, NRG2, SEMA3D, SEMA3E, CLDN5, MYO3A
